Paper: PMC3128518
Gene lists read by software from the paper's tables and supplementary files (Rummagene). Names were converted to human gene symbols, whatever the organism studied; row order is not kept.

Column: 2144.nxml--Gene_name
Caption: and selected gene probes that were up-regulated more than twofold compared with the controls (**Table 1**)  Gene probes that are up-regulated more than twofold to the control in RSV-infected hTERT-HNECsCLDN2CLDN4CLDN7CLDN9CLDN14CLDN19OCLNTJP2 (ZO-2)CGN (Cingulin)BAIAP1 (MAGI-1)TGFB1PRKCD (PKCδ)HIF-1αVEGFCNT5ENFKBIANFKBIENFKBIZIL8TNFADDX58 (RIG1)IFIH1 (MDA5)
Genes (15): CXCL8, NFKBIE, CLDN19, CLDN14, CLDN7, TNF, TGFB1, NFKBIA, NT5E, NFKBIZ, VEGFC, CLDN9, CLDN2, CLDN4, OCLN
